Gene lists read by software from the paper's tables and supplementary files (Rummagene). Names were converted to human gene symbols, whatever the organism studied; row order is not kept.

Genes (6): KIR2DL2, KIR2DL3, KIR2DL1, KIR2DS4, KIR3DL1, KIR2DL4
Column: v1.xml-Table_2-Gene

Paper: PMC2655730
